Paper: PMC4266558
Gene lists read by software from the paper's tables and supplementary files (Rummagene). Names were converted to human gene symbols, whatever the organism studied; row order is not kept.

Column: v1.xml-TABLE_3-Gene
Genes (24): ANP32D ATMIN ATP6V0A2 C16orf46 CASZ1 CCDC50 CUBN FCGR2A MICAL2 MYOG NLRP10 NOS1 OR56A5 PIH1D1 PRMT6 RALGAPA1 RPA4 SPRR1A TMEM158 TMTC1 TSKS VPS13C ZFP28 ZNF853
